Gene lists read by software from the paper's tables and supplementary files (Rummagene). Names were converted to human gene symbols, whatever the organism studied; row order is not kept.

Genes (6): NF1, ETV1, MYOCD, PIK3CA, BRAF, JUN
Column: v1.xml-Table_1-Gene

Paper: PMC3361898
